Paper: PMC12417728
Gene lists read by software from the paper's tables and supplementary files (Rummagene). Names were converted to human gene symbols, whatever the organism studied; row order is not kept.

Column: fmolb-12-1613454.nxml-TABLE_1-Protein
Genes (9): MCM3 IFI30 GNPTG ASAH1 STMN1 RPL19 MSR1 PSAP ZNF644

Column: DataSheet1.xlsx-Sheet1-Gene_name
Genes (1506): GPHRA C3orf38 KIF5B GAK FKBP5 ACSL4 GPD2 HNRNPH1 GEMIN5 NUP50 RP2 SIGLEC1 MORC2 GATAD2A DYNC1LI2 MVB12A FTL PPIP5K2 RAC1 VDAC1 KYNU FBXO30 DDX5 IAH1 USP25 TNFRSF1B IRF2BP2 DPP7 DHPS GAA NRP1 PUM1 YLPM1 RICTOR CBX3 AGFG1 CNOT3 LPCAT1 PCF11 SUPT6H ARSA RPS6 DUSP1 CNPY3 RPP38 PSMD6 ABCD1 RPL4 ATP5PB TMOD1 CLUH RSAD2 NCOA7 DGKA ETF1 BTG1 ARFRP1 ALDH9A1 FMNL2 AP2S1 TMOD3 DAG1 ATP5PO VPS4A CHMP4A ABCA1 BLTP2 MARCHF7 CAPG SRPRB ZC2HC1A DAD1 EIF3B RNASEL OSBP YKT6 RNF141 TWF2 UGDH ANKRD17 MPC2 RBCK1 DEK ADAR HADHA SC5D XAGE1B IFI35 MKLN1 RARS1 XAB2 SF1 RPS11 DOT1L DNAJC2 VPS45 POLR3C GOLGA2 UBAP2L DYNC1I2 AKAP8 ARAP1 RND3 GTF2E1 PGRMC2 SLC9A1 CDKN2AIP CEBPZOS HK1 STAT5B PGK1 USP14 CXXC5 FBXO28 CLTC SLC8A1 P2RY6 ETS1 AP5B1 HAGHL TOMM70 DHX29 ACSL1 STK38L DTYMK ATM DHRS9 DDB1 UBAC2 XRCC6 ACBD3 NOP9 LTV1 DHX34 ZMYM2 FNIP2 NSF IL17RA TUBGCP3 GNA15 TALDO1 ANXA1 MYO9B SLC20A1 EBNA1BP2 PAPOLA COX6C RNF25 MARK2 GAPVD1 TECR KARS1 CD82 OTUD7B NR3C1 DDX46 ARL11 OASL CYB5R1 SCAF1 TAPBP NEDD4 PHF21A FIS1 LAP3 FLNB UTP25 CTSB TLR2 IRF5 SETX CYBB NOAZFP RAD23A VANGL1 ALG8 STX5 STMN1 WASHC2A AP1B1 RIOK3 JAG1 GIGYF2 GSTO1 RAB7A RSL1D1 P3H2 GRIPAP1 SAR1A SUMO3 PIGU PAPSS2 CCT5 SYK SPRY2 ANKHD1 RPL17 MYD88 MFN1 SHMT2 KBTBD2 UBAC1 NCAM2 PREX1 CRIPT VCL EVL RBM6 ATP6V1D MPP1 MNAT1 MCM3 CNDP2 AARS1 NNT IST1 GOSR2 CLCC1 MAT2A PLEK GLRX3 PCBP1 ABCE1 LRRC41 NBN PIAS3 MBD1 ARL3 PSMB10 CFL1 CDC123 PLIN3 AFG2B MACROH2A2 CAPZA2 SLC12A2 MPG WIPI2 EEF1A1 WDR74 GTF2I TMEM41B VTA1 NAT10 NCS1 SH3GLB1 UBXN8 GM2A STX6 SLC25A5 SNX3 SCFD2 SUPT5H ALAS1 CAMK2G SHKBP1 ARIH1 APOE ALYREF RPS5 RNF149 OAS2 ZNFX1 HELZ2 EEF2K SPRY4 LSM12 TBP YWHAE CCP110 YOD1 RPL39 MORF4L1 PLSCR1 RO60 DDX3X NMT2 UFL1 ITM2B NPC2 INTS3 LCMT2 GTF3C2 DDX28 HSPA1A RPL10A RPL3 ANKRD11 ASMTL LSS RPL24 UBXN4 CDK9 ATP6V1G1 TDP2 DHX16 DYNC1H1 TRIQK RGS1 OSBPL8 NSA2 MX1 TASOR NFKB1 VRK2 ANXA6 SMOX PLD3 CD36 GAPDH HPS3 HMGB1 RPL27A DHX36 BIRC2 E4F1 KDM4A SUMO1 CNOT10 NCOA4 IFIT1 CD2AP NCBP1 COPS7A MSMO1 PSMD1 GLA ZFTRAF1 VPS18 MAT2B CALU PCM1 TIMM8B DDIT4L MATK MACROH2A1 FMNL3 TXNRD1 ZNF768 PTPN6 EIF2AK2 MREG KDM3B RPL14 MTX3 SEC24A SQSTM1 AFF1 PRPF40A CNNM4 PTPRC TBL3 DCUN1D1 NANS SKIC3 CNTRL TSG101 MED17 TRIP4 DHRS7B ECPAS PURA GPR107 NRGN HMGCR RAP1B CLIC1 POU2F2 MYO1G RPL23A TCERG1 DPYSL2 NOP16 CCT2 CGAS USP34 RFTN1 RB1 DDX19A NKIRAS2 HDAC1 PCGF5 KRR1 RAN JUNB CAP1 EHD1 ARL6IP5 ALCAM SLC12A6 USP9X DOCK4 CHD4 PCNP PELO BIN3 SERPINB10 FXR1 CTPS1 GNPTG TNRC18 NOL6 LONP1 RPP30 SLC4A7 TIMM44 GGCT TRIM28 NDUFB6 SMARCC1 EIF3H NUFIP2 NAMPT CYCS KHDRBS1 PI4K2B FABP5 RPL21 BZW1 ATP5MK NIP7 AHCY MAPRE1 CCDC50 PPP2R5D ZC3HAV1 HARS1 ARMC1 SMG9 CYP19A1 ANXA2 INPPL1 PDHA1 ELOVL1 CHMP1B CTSD CKB ZNF706 RANGAP1 MKRN1 C2CD2L ZMYM3 ZUP1 IARS1 THEMIS2 DLD ANPEP HAT1 PDIA6 HNRNPM RBBP4 GPAT3 JAGN1 GIMAP2 MTSS1 RALBP1 ATP6V1H PTK2B THRAP3 NKAP RIGI IVNS1ABP MAP7D1 RANBP2 ARV1 PSAP SLFN5 RDX NRAS SLC16A7 PPHLN1 TNFRSF10D TRRAP ACTA2 PPID LEMD3 PAPSS1 GTF3C3 SMPD2 SEC24C RABGGTA FOCAD REL MCM4 HSP90AA1 SRPRA USP18 MRPL47 SH3GLB2 SLU7 MARS1 TMEM68 ACSL3 ESYT2 HDAC2 USP33 RRM2 TRPC4AP THUMPD1 CSF1R REPS1 TGFB1 PPP2CA XPC MFSD1 PRKDC MBP CPSF3 NRDC ELMO1 NPM1 UBXN6 BST2 IFI30 ARFGAP1 ARL8A HSPD1 SLC38A7 RPL31 GNAI3 RPS3A MVP PDCD6IP FAM111A GSTM1 ARMC8 BYSL KLHL42 KHSRP PPM1G FDFT1 ATXN2L MYO6 PDS5B H1-0 SNAP23 UBE2Z LTBR SORD NAE1 LYN SLC7A11 PUS1 LSM7 ITPR1 HDGFL2 HNRNPA0 CDC73 ASAH1 HK2 ARHGAP45 PIK3CG PRKAA1 SUMO2 SYMPK MIA3 RPA1 DIMT1 HNRNPH2 RAB11A MGAT5 ACAP2 TACC1 GSR EPSTI1 INTS4 HNRNPUL2 TPR NQO1 AFF4 CYTH4 ZNF592 CERT1 LPCAT2 DDX21 UBE2Q1 URGCP NME2 SNRNP200 DDX6 DNAJB1 P2RX7 FSCN1 MTMR14 SPG11 DNAJB2 CACYBP CCDC12 CYRIB PRAF2 SNX5 SMAD4 S100A6 SNRNP70 SUCLG1 DHRS3 GIGYF1 HSDL1 RUFY1 ELF1 SPATS2L SLC30A1 PYM1 CAPZB SIRPA MTHFD1 ARRB2 GPR108 TOP2B RANBP1 BEND3 PKN1 BNIP1 NSUN2 MECP2 CTSS SCRIB FBRS PCSK6 IFT27 SF3A1 PSMC6 PCYOX1 PDS5A CUL5 NAA15 SAFB2 AKR1A1 KDM3A SLC30A7 ERGIC3 OTULINL CCDC88A ANXA5 ILK RPS10 PDCL3 GBP4 STAM2 PRKD2 UBE2A SH3BP5L SRRM1 POGK AGAP3 ELL ATP9A IDH2 LDAF1 TTC7A CSTF2 GTF2F2 DNAJA2 ZNF644 CALM1 ALS2 TFCP2 NDUFA11 PKM DDX24 GNS YWHAB MROH1 MCM5 CC2D1B NUP93 PCTP CHMP4B CHTOP LRIF1 DTX3L ELMO2 NMI DNAJA3 NONO ARHGEF1 NOMO1 AKNA PTAR1 SRI ABHD6 STIP1 NUP153 SLC75A1 ACTR6 TIMP1 WWP2 MBOAT7 PLEKHG2 POLR2E PAM POM121C RADX CPNE1 CCDC71L PHAF1 CSRP1 FLII CDK5RAP3 ZWINT TBL2 CSNK2A2 RAPGEF6 CAND1 HNMT MED16 HDLBP SGK1 SNX9 TATDN1 EEF1A2 PATL1 TRIP12 IGF2BP2 RPS7 EIF2B3 PCID2 TUFM H4C16 LRRC8C HERC1 BAG2 PSMC3 COMMD9 DNAJA1 NLRP3 TCF7L2 PNO1 RPS6KA3 PRPF3 NARS1 MAP3K20 PIP4K2A SF3B1 GRAMD4 SBDS PANK4 MTREX AP2A1 CTNNA1 PHRF1 EIF4G2 ATP5F1E HCFC1 AP1M1 XIAP EMC3 NMNAT1 MYO1B SUZ12 ANXA4 IL10RB EXOSC9 GEM TRAPPC6B UNC13D MDN1 CPNE3 IQGAP1 PRRC2A ARHGAP12 TPT1 ZZEF1 ATP2A2 WBP11 DUT RNMT DDX17 LMNB2 SMC3 RPL19 DNAJC5 MAP3K6 YY1AP1 VPS13B ACOT7 FPGS DHX9 DDX60 PPP2R2A ANP32A CHID1 IFI44 PTP4A2 UBE2V2 REPIN1 SPRED2 DDX23 CXCL8 RRP12 RNPEP ATP5ME ACTR10 LNPK RAB2A ACIN1 SENP2 RPS2 THG1L ORMDL2 JAK1 CEP250 VAV3 DPF2 RENBP RECQL MERTK PTBP3 ERLIN1 ATL3 EPG5 UBR2 RIPK2 TNPO3 ZC3H10 CTSC BRIX1 RIOK2 PSMA4 NVL ACTR8 BCAP29 FERRY3 LASP1 SMARCA5 ZBTB9 ZBTB1 PRDX3 USP5 CPNE2 BKGD HLA-A TIMM50 DMXL2 USP7 SAMD9 ZNF324 SRD5A3 PTBP1 RBMX APEX1 EIF2B5 ERCC4 MBNL1 ESYT1 RPL29 COPZ1 HSD17B12 HTATIP2 GABARAP ASCC3 MCEMP1 GGA2 MSR1 PTRH2 EEF1B2 SART1 RPS27A ME2 TBK1 STT3A PARP10 AHNAK OTUD4 PACSIN2 RALB PRMT9 PSMC2 CORO1C SKAP2 ARPC3 CTSZ STAMBP XRN1 HM13 EXOC1 METTL3 CMSS1 RIC1 TMEM109 SWAP70 RBBP6 DNMT1 PINLYP VAPA STK10 AAR2 ENO1 ATP11B PI4KA SAFB MAP1LC3B2 TLN1 QPCTL IRF7 EIF3E LARP1 PSMA1 ZNF598 ATF1 TMCO1 CUL4A POLR2B ACVR2A OGT ATP5PD NSMCE1 MAN2B1 CDC16 CALCOCO2 PPP4R1 SH3GL1 LARS1 NECTIN2 MAP3K11 DAB2 CAMSAP2 CKAP5 CASP7 S100A4 EPS15L1 EMC1 SERPINB1 COL6A2 PSMC1 PIGG STX7 CFDP1 KIDINS220 MMP14 WASHC5 ARHGAP18 SACM1L GARS1 RPS9 PNN CREB1 MYO18A GUSB OTUD1 PARP14 AP3D1 GRK2 LEO1 USP16 LRRC59 CD9 NUMA1 ARSB CAD GATM ARMC9 MYOF RPL27 CAPN15 TFRC HSPE1 WARS1 CD63 SPART HSD17B4 MARK3 TRIM22 GMEB1 USP3 BECN1 GTPBP1 LARP4B PARP9 EWSR1 TMEM201 RAB35 PGM2 UBE2G1 GIT2 XPOT HECTD1 SLMAP HLA-B HNRNPU TOP1 SH2B3 ERBIN FBXL20 SECISBP2L EIF3D PDIA3 LAMP1 RSL24D1 WDR12 TCIRG1 SH3PXD2B RRP36 GPX4 CDK1 HADH RRAGA SMN2 FNDC3A UBR4 GLIPR2 PPM1L CCDC86 UIMC1 LACTB2 SMARCC2 TUT7 APIP C2CD5 CBL SDCBP TOLLIP APOL2 MYH9 ZNF280C XRCC1 HNRNPC CYP51A1 IL4I1 TRPM4 ITPA SARNP RPL38 HGS NFRKB LTAP1 PSME1 COX5B TP53BP2 SEC24D GET4 MEN1 DOCK10 USP40 CELF2 GTF3C1 PPT1 RCL1 ACTN1 TRIM25 PPIA STAT1 TMPO SRP72 YIPF6 OSTC FASTKD2 ARPC2 EIF4B PSMB2 CNN2 PDXDC1 GPS1 TRIM56 MGST1 NT5C3A GABARAPL2 ECH1 VPS33B RIT1 ABCC1 SACK1H IREB2 EEF2 APOBEC3G TRAF1 PUF60 BTBD1 SCPEP1 PARP1 SEC23IP CARS1 DUSP10 CASP1 PFKFB3 BACH1 PNPT1 ZEB2 BTF3 MANF PPP2R1A EBF1 DNAJC11 MACO1 MSH6 RABGAP1L TRAF3IP3 UMAD1 UFD1 XPR1 SLC39A3 TMX2 B2M SARS1 AMD1 COPB1 LGALS8 NOB1 RIF1 RASGEF1B MNDA YBX1 CTR9 SCAF11 MAP4K4 ZNF217 ZDHHC5 REEP4 VPS13C FMNL1 RAB5C TPM2 PPP4R3B PRKAR2A PLIN2 EIF3I HMGN5 AMPD3 HPS6 HERC6 SLC25A3 CRYZ TLE3 ABCD4 CDC50A WDR77 TRAF3 YTHDF1 KBTBD8 PCBP2 THOC2 ATP6V1E1 SLC25A24 GBP1 RPS13 TIPE2 TUBGCP2 CWC15 MMGT1 HSP90B1 CYFIP1 DNAJC8 MAP2K3 DIP2A NEMP1 CAMK2D GBP2 ACSL5 KDM6B IFIT2 MINDY2 CLASP1 C5AR2 AGO1 TXNIP SAMHD1 DNAJB12 MYO1F MTCL2 GSTK1 POLDIP3 C11orf98 RNPS1 RSBN1L MTHFD2 PPIL4 ITPRIP EPRS1 LRRFIP1 PNPLA2 FHOD1 NAPG PLXNB2 TOR1AIP1 SSBP1 LSM14B AP3M1 BASP1 MGST3 LYAR SF3B2 POLR2F DCTN2 SRFBP1 UTP15 DHFR NSFL1C LRRC42 GPKOW ARPC1B TM9SF3 ITGB2 PHF8 TRIR IMPDH2 OAS3 INTS7 ZNF106 WAC POLRMT USP4 ABHD2 FAF1 LTN1 FAM120A UBA7 OLA1 AAK1 TRIP10 TIAL1 RPL26 COL23A1 SAMD9L RASA1 HEXB USP15 EIF1B ZNF622 PAFAH1B2 UGCG DNAJC1 SCAF4 TRERF1 IMPDH1 FCHSD1 CHMP1A STAT3 DOCK8 TANK SLK VAT1 SCARB2 ACLY STAT6 EZR HP1BP3 AAMP DNMT3A NSMAF EXOC7 GSPT1 KIAA0319L NFX1 CCT4 PDLIM5 POR HSPA9 PGD FASN NFKB2 PTPRE TELO2 PIK3R4 TNFAIP3 COP1 ZNF354A ARPP19 ARAF NUB1 SBNO1 HERC4 AHCTF1 RASSF5 UBE3A DPP3 FNDC3B DDOST PLEKHO2 STARD3NL HNRNPUL1 ADNP2 ADCY3 ASH2L TARS1 TNK2 PSME2 EIF2S1 RPS19 UVRAG FUS EHD4 BAZ2A CNP APOC3 SQOR MTA2 RHOQ MTOR TCEA1 TRIM8 ADAP2 USP38 TRIM32 ANKRD13A DOCK2 SRP68 RNF130 YARS1 COPA ALG5 CC2D1A HVCN1 RNF213 RAPGEF1 CLINT1 CBS VAV1 INTS11 PHIP USF1 ARHGEF2 TBL1XR1 UBE2E1 SDF4 RPS25 EMC7 COMMD8 HNRNPR MEAK7 PPP1R9B TNIP2 GNL3L MAD2L1BP UBA1 MYCBP TMA7 FDPS POLR1A SH3RF1 OXSR1 IDH1 MCM6 MYO1E MAVS PLEKHM2 DCTN1 SRSF9 ADAM9 PTGS1 TPP1 BAZ1A MICU2 CA2 PTPN12 FAM193B BAG3 INTS9 MYCBP2 RNF220 MSN HMOX1 IRAK2 KLC1 XRN2 GBF1 NUP133 UBR3 CREBBP PRPF8 UBE2C WBP2 EIF3J GCLC JPT2 ARMC6 AIMP2 NADK VDAC3 PML RRP1B TNFAIP8 RPS15A SH3BP1 SEC31A TPRG1L POLG HCLS1 UBE2O CAMSAP1 CKAP4 UBL4A DNM1L WDFY4 EXOC6B CCT8 EIF2A RPL37A OTULIN BIRC6 TREX1 SPRYD3 XRCC4 PI4K2A FKBP4 SEPTIN11 USF2 ADRM1 ATP13A3 FNIP1 M6PR BAG6 PRP4K SIRT6 NCOA3 RPL26L1 RIOX2 CYB5B DNAJB14 NDC1 TKT GPC4 CPSF6 BAZ1B TOPORS CSDE1 RNF166 PLAA GNAI2 PSMB8 CCDC47 SHC1 FGR RPLP2 TDO2 KCTD10 VIRMA ZNF335 C19orf53 ATXN10 PAICS EIF1AX CRIP1 CYLD EGR1 RPLP0 MAGED2 URB1 TRMT2A REEP3 TMT1B WDR45 PRRC2C IRAK1 CXorf38 C6orf47 DIDO1 ANAPC5 RAD17 CCZ1B TMEM106B CBX6 SCAF8 GPI TRIM33 VMA12 COPS7B RPS17 EIF4A2 TMEM192 SRP54 WDR81 PRKCH RLF GPBP1 GRN CDC5L H3-3B ALDOA NUP188 INTS6 SNRPD3 USO1 NFKBIE PPA2 MOB3A RAI14 PLEC BSG TNIP1 TACC2 VPS37B ERCC5 CDKN1A ASPH CEBPB BRI3BP BCLAF1 EXOSC10 TPD52L2 SEC63 SH3BP2 FKBP8 CAB39 RPN1 HSPH1 RPL11 PRKCB EIF2S2 CTDSP2 PSMB7 NUDC POLR2J INPP5D ETNK1 RPL8 RBM12B
